Paper: PMC10545374
Gene lists read by software from the paper's tables and supplementary files (Rummagene). Names were converted to human gene symbols, whatever the organism studied; row order is not kept.

Column: medi-100-e27229.nxml--Unnamed_0
Caption: The search and enrolled process are shown in Figure **1**  Characteristics of the enrolled studies on MMPs polymorphism and ECMMPsMMP1MMP2MMP3MMP7MMP9MMP12MMP13
Genes (7): MMP1, MMP12, MMP13, MMP2, MMP3, MMP7, MMP9
